Gene lists read by software from the paper's tables and supplementary files (Rummagene). Names were converted to human gene symbols, whatever the organism studied; row order is not kept.

Genes (7): ACP5, BGLAP, CTSK, DCSTAMP, GAPDH, NFATC1, RUNX2
Column: mmc1.docx-0-Gene_Name

Paper: PMC13634891
